Source: Rummagene, which extracts columns of genes from supplementary tables. Genes are given as human symbols even where the study used another organism, and not in the table's order.

Genes (203): PTPRN2, ALKBH4, TTC31, TIAM1, LRRC57, PIAS1, NRCAM, STK25, HMGCS1, ABHD11, KIFBP, SULF1, KLK6, CHCHD5, AGAP3, GIMAP1, SOX10, HSPA12A, FTCD, SEC62, RREB1, ATP5F1E, MTSS2, BSCL2, MAP3K4, RAN, HMGXB4, CLDN1, PARP12, C9orf85, DPY19L1, CYGB, PCNX3, IDH3G, ANKRD34B, KMT2C, SLC4A2, SREK1, HYAL2, DEPP1, CARD10, PYCR3, SUMF2, KLC1, MT-CYB, POLR2I, NUBP1, ENTPD5, PHRF1, TTC22, DCP1A, SULF2, WDR24, TUBA1A, FOXK2, GDA, HECW1, DUSP14, CDK13, TRIM11, PHLPP1, COL11A1, FGD4, PRDX3, SCN10A, BACC1, IL13RA1, EIF2AK3, HIP1, SNAP47, ZNF521, SECISBP2, ERH, CD46, ZNFX1, RADX, MAGEB18, SHOC2, CD74, N4BP1, PTPN9, GSDME, FADS2, NEK4, ARFGEF3, PARS2, SRGAP1, MOCS1, PRICKLE1, AP3M2, SCNN1A, TEDC2, DCUN1D1, RIPK2, AGFG2, SLC35B3, TGM6, BCL2L12, PRPH, CDK14, FRMPD3, SDHB, ZBTB4, RYR2, ADAM9, RYR3, PDIA6, EXOG, IPPK, CCM2, NCKIPSD, SETMAR, ZBBX, MMS22L, SCD, CPEB4, PAN2, IGF2BP3, KRT19, DUSP23, C4orf54, MAST4, KIRREL1, MUC5B, GET4, INTS9, KLHL11, DHX35, GIGYF1, KRT14, XBP1, AKAP8L, FTO, CMC1, COX18, BICD1, CARMIL3, CALCOCO1, SOAT1, ZFAND6, RNF126, NAP1L4, ZNF185, CNST, SLC24A5, LIPA, AVIL, RENBP, CA9, TTC7A, PEAK1, SRP9, NWD2, NOA1, KANK4, LIMD1, SUFU, RPP25, ART4, WRAP53, ABTB3, TWNK, MOV10, TAF7, FKBP8, NSA2, UBA6, DENND11, ACOT1, ITGB8, TAPBP, ALDH1A3, UBE2H, RAB7A, CDH1, SUB1, DMXL1, HM13, ABCA13, EXTL3, CCDC74A, ING4, LIAT1, NEB, STARD10, SLC35F2, JAG1, RCHY1, HARS2, THSD4, C1orf122, PCSK7, TTC14, ADGRE2, M6PR, PRDM13, MTG2, PPIB, PCK2, HABP4, SPAG1, WDR47, HBA1
Column: mmc2.xlsx-WGCNA_Protein_LEp-HGNC_SYMBOL
Caption: 5 younger (age <30 years) and 5 older (age >50 years) women (Figure 1A, **Table S1**)  Table S1. Data sets of mass spectrometry and WGCNA analyses

Genes (47): SECISBP2L, ZDHHC5, IQGAP2, CNPY3, DOP1B, ITPR2, DNAH2, SCOC, RAB39A, SYBU, KIF20B, TRIM33, TNFAIP1, SLC5A3, HUWE1, ASS1, SF3B3, SRP72, SCAF8, CHSY1, SPECC1L, GOLGA1, PTK2, KNL1, NF2, ZNF592, OXR1, HCFC1, DDX50, TNS3, SBF2, ACBD6, MICALL1, DDX60, CDKAL1, SLC25A24, HNRNPUL2, KANK4, CELF2, MAP4K3, NSA2, INTS10, SNX4, SKP1, C2CD3, NUP98, NR3C1
Column: mmc2.xlsx-WGCNA_Phosphopeptide_LEp-HGNC_SYMBOL
Caption: 5 younger (age <30 years) and 5 older (age >50 years) women (Figure 1A, **Table S1**)  Table S1. Data sets of mass spectrometry and WGCNA analyses

Genes (160): BSG, LGALS1, CDCP1, KRT15, TJP2, JOSD2, ANXA2, HSPA8, NDRG1, PTP4A1, FAM3C, ATP5PF, ARL6IP5, GDPD3, PDLIM4, ITM2C, IFRD1, ANKRD11, ETFB, MYH11, SERF2, TGIF1, FHL2, NDUFA7, ATP5F1E, MFGE8, KCTD1, DNAJA1, NDUFA13, HSD17B10, MAP2K3, GJB3, SLC12A2, COTL1, IRF6, SLC25A4, CDK4, TLR2, ZFAND5, PRDX2, ATP5ME, TNIP1, NDUFB10, NFIX, FOSL1, TMSB4X, EEF2, DMBT1, ACTG1, LRRFIP2, IGFBP7, APOE, ADAMTS1, RNASEH2C, ARL4C, SERPINH1, COL4A2, PPIB, ATP5IF1, TUBA1C, SLC2A1, POR, FLNA, CSRP1, CAPN2, DPM3, EIF6, DAG1, SGMS2, NDUFB3, NDUFB9, COL4A1, ID1, PITPNC1, TXN, PLIN2, SERPINA3, CD74, NDUFA8, PTTG1IP, NDUFA3, FLNC, RNF19B, CISD1, TGM2, UQCR10, PARK7, CNN1, HSPA9, HIF1A, MYL6, FERMT1, NAV2, KRT16, MAP2K1, CD59, MYL9, AK1, REEP5, YWHAG, MYLK, EZR, SH3BGRL3, ARLN, TSEN34, MSN, NDUFA5, PHLDA1, NFKB1, SRSF3, ERH, BAZ1A, TPRG1L, FTH1, HLA-E, STMN1, MT-ND3, HLA-A, SDC4, CLDN4, C3, SUB1, JAG1, DENR, SERPINE1, NDUFV3, RBX1, CD63, SRXN1, RBP1, DYNLL1, EFHD2, SENP6, MRPS6, NOP10, LDHB, TMEM59, SPINT2, RBPMS, PRNP, NENF, ECH1, ADGRG1, F3, NDUFC1, CARD19, RTN4, LRRFIP1, MSMO1, DAD1, TAGLN, PXK, EIF4EBP1, TPT1, NFKB2, MARCKSL1, CDA, CD44, SEC61B, MTHFD2
Column: mmc3.xlsx-Sheet1-MSProtein_Symbol_scRNA_Gene_Symbol
Caption: the same direction with age in both data sets suggesting there is some conservation (**Table S2**)  Table S2. Comparison of scRNA seq and MS data

Paper: PMC8426267
